Paper: PMC5575942 (part 3 of 3)
Gene lists read by software from the paper's tables and supplementary files (Rummagene). Names were converted to human gene symbols, whatever the organism studied; row order is not kept.

Column: 13073_2017_464_MOESM1_ESM.xlsx-Table_S3-Unnamed_5
Caption: sequenced cancers in The Cancer Genome Atlas (TCGA)) for seven melanoma samples (Additional file **1**)  Supplementary Tables S1–S12. (XLSX 427 kb)
Genes (1250): SLC25A5, KRT17, YEATS4, TECTA, TMPRSS2, GOLPH3, BMPR1A, CCNE1, TOP2A, KCNK10, TUBB3, SYNE1, PTGS1, EFNA1, INHA, SRC, PXN, CNN1, SLIT3, POMC, CCL5, CPT1A, MAP2K2, CDH17, MIEN1, GRB7, CDK16, DACH1, TWIST2, ILK, HLA-G, CCNE2, DNAJC1, USP36, MMP14, PAQR5, VCAN, S100A10, HLA-DMB, KITLG, MUC2, EIF4E, ITGAM, KDM1A, DNMT1, IMPA1, FN1, HSD3B2, CYP2C8, CDH1, KLF11, LRP1, VEGFD, SKIDA1, EIF5A2, GNAS, LOXL1, KLF6, WWTR1, TMSB10, TRPC3, ASPM, MSH3, OPCML, RRAD, TIMP2, ALCAM, STUB1, CBR3, ACP3, EBAG9, CLU, LGALS1, NFKB1, OGG1, IGF1R, RHEB, LARP1, ATM, MMP7, JAK2, EZH2, BBC3, FSCN1, CTAG1B, FGF8, RPS6KB1, DLC1, PEBP4, B3GALT5, RCAN1, TARS1, WNT5A, LGALS7, DKK2, DOK1, CD44, MUC4, PPM1D, PRKAA1, PSME1, SST, HSD11B2, COL18A1, CDKN2D, HOXA10, NCR3LG1, SFRP5, PLXNB1, IRAK1, SMAD6, INHBC, NQO1, SHC1, SOHLH2, REL, CBFB, FSHR, INSL3, NR3C1, RB1CC1, RNASE2, RGS10, MMP9, SPIN1, IL6, HMGB1, PPARGC1A, TGFB1, TFAM, HFE, BCL10, KIF11, MET, FBXO32, CGB5, CXCL12, CTNND1, TNFRSF1B, MDM4, KLK11, NR1I2, DDX52, ADAM17, ABI1, SNAI2, GJB2, KCNK2, TRPC1, CYP1A1, C1QTNF6, ANXA3, KISS1, USP14, DNAJC15, DIAPH3, THEMIS2, MUC20, DVL1, PRPF4, HRAS, GAS6, MAP3K14, KLF5, NFKBIA, BRCA1, CD247, PDGFRA, UGT1A1, RUNX1, ACACA, DCC, NMUR2, DUSP3, MST1R, MTDH, GZMB, MPO, CHD5, NOB1, USP22, S100A6, BECN1, SPDYA, PRKG1, CARD10, PRDX3, SENP1, FABP12, BCL2, PIM3, IL18, FGF19, ERCC5, ANKRD30A, GALT, CHMP4C, UBE2B, PDCD5, SCGB2A2, EYA2, ELOB, HSPB1, SCAF1, CD82, CRKL, UIMC1, ZNF304, SMAD4, SAT1, AXL, WNT2B, PAK2, MKI67, SFN, MMP2, HS6ST2, SYNRG, RRM2, RAB22A, NBN, REG4, DPH1, CSNK1E, MLH1, CTSB, HDAC1, ITGB1, BCL2L11, FGF2, IGF2BP1, THRB, NES, MAP3K1, POLB, COMT, LAMA2, DDX10, RUNX2, AMH, AIFM1, ASS1, TGM2, FAP, AMBRA1, CASP5, BCCIP, KLK7, TMEM97, PAK5, PGR, CYP24A1, ACKR3, HSPB2, BACH2, NOS2, SKAP1, GADD45A, SREBF1, BIRC5, MSMB, LIN28B, LATS2, GET3, PRKCI, CD24, KLK10, ASAP1, HGF, ANXA11, BAGE, PTAFR, PRLR, LAG3, MEST, CHL1, DYRK1B, GPC6, SNX16, NASP, PTGER2, TACSTD2, NTRK1, CDKN1C, SLC34A2, ABCB11, SIRT1, CUZD1, EPOR, RND2, SLCO1B3, PDCD6, MCPH1, PGF, TXNDC17, ICAM1, KIT, KLK6, ADAM19, INHBB, TKT, SCGB2A1, MMP24, GSK3B, GGNBP2, F7, HIF1A, IGF2BP3, KIF1B, PTK2, PTPA, CASR, GPC3, RAD50, TMEM14A, CDH3, STX2, CD274, F3, CTAG2, MCM7, CRP, MTERF1, VAV1, TERT, HDAC4, ABCC2, PES1, XPO7, FBXW7, MASP2, TGFBR1, NFKBIB, CYGB, IGF2, OGFR, ADH4, LIMK1, HDGF, LTB4R2, TMEM132D, XAF1, SERPINB3, H2BC15, FANCF, ING4, CHAC1, PHF13, TRA2B, SERPINF1, NOTCH3, DLX4, HLA-DQA1, EPAS1, PLK1, CHI3L1, MDM2, FZD7, SLC9A1, HDAC9, SEMA3B, NECTIN4, IFNG, ABCC1, PLEKHM1, ROR2, FUT3, NRG1, TGFB2, ETV4, CRYAB, AGR2, HP, CD40, CACNA1H, PPARG, USP17L2, BRMS1, GAGE1, TP73, STAT3, CCNG2, SLC7A5, HMGA2, POSTN, NRIP1, MLLT11, WT1, ASNS, FUT1, GBGT1, CLIC1, MAD2L1, RWDD3, NRF1, TXN, NACC1, ARID3B, EPB41L1, COL15A1, YAP1, IL13RA2, TNF, CYP1B1, RAB25, UBE2I, SFRP4, URI1, CLDN4, TSG101, SFRP1, MUC16, IL1RN, CDKN1A, WNT11, PDIA3, ACLY, SPHK1, RNASET2, NEDD9, CUL7, ERCC2, SMAD1, CCN2, EHMT2, TFAP2A, IGF2BP2, LDHA, KIF14, ASAH1, TYMP, KLK15, EGR1, PTOV1, HSD17B12, SOD1, IL12B, FAS, TIAM1, YBX1, SNAI1, KIFC1, PTK6, TFEB, PALB2, MYCN, WASF1, CDK4, RAD51B, ANXA2, MUC13, IL10, PRSS55, ERBB3, MMP15, GSTM1, CDK6, IKZF1, RBP1, TUSC3, IQGAP1, SPRY1, CNTLN, PLAU, PBX1, EPHB4, EPHB1, MMP11, FOLR2, ROBO1, PROM1, MDC1, CHFR, TSC22D3, TAL2, SHMT1, PAK4, NAP1L1, VPS37A, APC, THBS1, HLA-E, SLC39A6, CES2, INPP5J, SYF2, KPNA2, HLA-A, TOP2B, DDB2, XCR1, TSHZ2, PMP2, IHH, RAB5A, ITGB4, MBL2, CDKN3, PPP1R13L, CAMK2D, CCL25, PCSK6, FOXO3, MSLN, ADORA2A, ACHE, SERPINB5, LAPTM4B, IL1A, KISS1R, ARMC8, POU5F1, COL21A1, CCBE1, ZEB2, RASSF2, EPHA1, ATP7B, XRCC3, CXCR4, CDKN2B, JAK3, COL12A1, SRSF1, ITGAE, SLCO1B1, TP63, CCL18, TPX2, CIAPIN1, MAPK1, CD63, MUC1, TNFRSF10A, TNFRSF1A, DKK3, BIRC2, CYP1A2, ILF3, PGRMC2, ZBTB10, AR, INSR, ATF5, HOXB13, RBX1, AGR3, BAG3, SLC28A1, SLC31A1, SPRY2, FOXP3, EFEMP2, FOXP1, NR2C2, CD86, XPC, HSPA5, ARRB1, MIF, PPP2R5D, PIK3CB, APAF1, CHEK2, PTGS2, AXIN2, HMOX1, BIRC6, BDNF, ATR, NR4A1, ENPP2, EEF1A2, MICA, GRN, CLEC3B, LPAR1, CYP2E1, TPM4, PLAT, ITGB2, SPP1, IL7, TPM1, SOX9, PLSCR1, PRKN, AKT2, IGFBP1, DSC3, SMAD7, MAPK14, TADA2A, SLC2A1, ADM, TGFBI, AKAP12, AREG, RASAL2, NID2, TNFSF10, CABLES1, SPATA2, PTN, CFL1, FGFR4, ARL11, ADAMTS4, UCHL5, CLDN7, EIF3A, LRG1, SCARA3, DLL4, IL6R, EDNRA, ABCB1, MTHFR, PLPP1, EPS8, CXCL2, SLC10A5, CASP10, GPER1, BRCA2, PLAGL1, AIMP2, GALNT1, GSTT1, DDR1, ANGPTL2, BMI1, TIMP3, FASLG, FGF1, PON1, DICER1, MTHFD1, CTCFL, ALPP, PAQR7, FLI1, FGA, NDN, KCNH1, LEPR, PAQR8, TOPBP1, DLEC1, APEX1, PIK3CA, HSPB8, ERBB2, YES1, EXO1, PLAUR, USP2, KLK3, NEK11, SHH, LGR5, STAT5A, RIPK4, GZMA, THBD, CD59, GPR179, PSPC1, FERMT3, LTF, IQGAP2, BAIAP2L1, PCM1, SPRY4, PLA2G4A, NFKB2, DUSP14, CAMK4, BTK, EPCAM, ID1, UNC93A, ITGAV, MRE11, SETD7, NDUFAF2, DESI2, SRSF3, ALX4, UHRF1, PAK1, OSM, CASP8, SLC35H1, GPR55, FLT1, BAX, SLC16A1, MEN1, CUL3, RNF43, HLA-DRB1, DPYD, IL1B, PAWR, PRDX1, CTNNA1, APOA4, IKBKB, ERCC1, CLIP1, GPX3, GATA4, AURKA, LAMTOR5, PEBP1, L1CAM, SERPINE1, PDCD4, PYGO2, PRMT5, CLCA1, HSPD1, FOXO1, NEU1, XDH, ARHGAP23, HAVCR2, RPS6KA1, STIP1, ANKLE1, FGFR3, HDAC2, LPAR3, JAM3, TWIST1, MAD1L1, CYP19A1, AKT1, ST14, KLK8, BRAF, ETS1, HIPK2, SIRT6, APOBEC3B, ALDH1A1, KDM5B, CCL2, CYP17A1, RPS4X, ATG4A, TNFSF12, PSAP, CTSL, KRAS, XRCC2, GSTP1, TERF2IP, ESRRA, CXCR2, SFRP2, KLF8, MICB, IGFBP3, PGRMC1, SMAD2, SCGB1D2, WRAP53, EREG, RUNX3, TGFB3, COL1A2, WNT1, AGTR1, TRIM27, DAPK1, SOD2, ITGA2, BST1, CALCA, PITX2, TCF7L2, HPSE, GNRH1, B3GALT4, CRK, C17orf78, RAD51, CD34, NBR1, KRT10, MFAP5, TBX3, HPGD, TK1, UBE4A, KDR, MTOR, FOLR1, SLPI, FABP4, GPLD1, SLIT2, EGF, MMP1, KLF4, RECQL, APOE, PDLIM2, ACVR1C, PRKACA, BMP4, DUSP6, EPHA2, CACNA1G, NME1, HOXD10, APPL1, RAD51D, XBP1, PTPN1, FLT4, SERBP1, ACTN4, PHB1, NOD2, NSF, FANCA, CNTN6, SOCS7, TLR9, MAGEA3, FABP5, DDIT4, MYC, AKT3, SKP2, PTCH1, RAP1B, ADAMTS1, FBLN5, H2AX, ERG, BUB1, EDN1, TPM2, MAP2K1, GNRHR, MAPK7, ITGB5, PSD3, CHP2, TGFA, RAD54L, ENG, CFLAR, SRGAP1, SPARC, RBP4, FGFR2, PIK3CG, AKAP8, CCL22, HBEGF, MGP, RGS17, PTEN, ADRM1, TNFAIP8, VDR, HS6ST1, KCNK9, ANGPT2, ARHGDIB, BCAT1, XPO1, IL17A, CD68, PRP4K, RDH12, ITGB6, SDC2, TFF1, NR5A1, ABCG2, RB1, GDF15, WIF1, CD9, LEP, IFITM1, FGF18, HOXD1, IDE, CLDN10, E2F1, ZNF365, AQP5, SMARCE1, PNKD, GTF2A1, CYP3A4, TNNC1, ADH1B, IGFBP2, BLM, LAMB1, TIPARP, CNTN4, RICTOR, BMP2, BRIP1, HMGA1, MAP3K11, CCR9, ULBP2, CCL11, EPO, SKIL, ZIC1, RNASEL, IL1R1, EZR, KL, RAD51C, FAU, CYP3A5, TMPRSS3, CXCL1, CRHR1, BMAL1, ERCC4, RAC1, SLC67A1, SULF1, MMP12, RFC3, KIR2DL2, CLDN1, THY1, ADIPOQ, RAPGEF1, CHST11, RELB, NUAK1, SNCG, KLK5, PMAIP1, GTF2H5, XIAP, SULT1A1, NCOA1, CDKN1B, TPD52, SOX2, COL11A1, MMP13, SP1, CMTM5, FZD1, SATB1, CD164, OVCA2, CTBP2, CASP3, MAGEA1, FKBP5, MICALL2, AFM, CCND1, AGPAT2, GLI1, HMMR, CXCL8, BNC2, EMSY, ROR1, RAN, ITM2A, JAG1, CASP2, PAEP, SCN5A, ZNF217, ACVR1, FGR, WFDC2, FBN1, CDK1, TET3, GPR68, DUSP1, LMNA, EIF5A, SLC5A5, PDGFB, PLA2G4C, ENTPD1, NLK, GHRL, RASSF1, OGN, TNC, GDF2, PRL, SPINT2, PRKCA, CTSD, CDKN2A, LIN28A, NOTCH1, SURF6, ERBB4, IL33, PRKAB1, ZNF350, PTPN12, RHBDF2, CRH, TBC1D3, ATP7A, BSG, NFE2L2, MAPK3, ADSS2, P2RX7, LOX, SOX17, EEF1A1, CD80, DNMT3A, KLF9, INHBA, VASH1, PSMC3IP, CSF1, PMS2, UTP14C, SLC31A2, CDX2, FCN3, BABAM1, BRD4, EFEMP1, NEBL, PKM, ITGA5, ABO, SDC1, HAAO, ABRAXAS1, HNF1B, LMX1B, ANKRD1, MMP3, MRPL45, NXPH1, UTRN, TRIM28, S100A4, VTN, TBC1D3F, CGB2, WNT7A, GNRH2, LPAR2, SEM1, MAP2K4, ATP2A2, OCIAD1, PAX8, FILIP1L, MCM3, CFTR, DGCR8, FCN2, PLD2, HLA-C, KEAP1, RHOA, ESR2, SPOCK1, PLXNA3, YWHAQ, IL4, IL27, SOX4, RELA, JUN, STK11, TPM3, FOXM1, SPDEF, WWOX, SEMA3E, HOXC6, TIMP1, ESR1, NAT2, CD276, ALOX5, LUM, VCAM1, BARD1, DIRAS3, GJA1, HTRA1, E2F2, DDX4, GAPDH, CD163, MDK, XRCC1, FASN, BIRC7, NT5E, VEGFC, MCL1, PTP4A3, EPHX1, LIF, ZNF300, FBXW12, PDGFD, ACE, PMS1, COL1A1, RECK, BCL2L1, ABCC4, NANOG, UBR5, INPP4B, IL1R2, PEA15, ITGB3, DAXX, IGF1, VIM, IRS1, LHCGR, HSPB6, TLR4, PARP1, ROCK1, DNMT3B, ELMO1, TNXB, STAG3, NQO2, BMPR1B, THPO, CT45A1, UBQLN1, HYAL1, MAL2, CAV1, MSH6, RAB31, DIABLO, ERCC3, NUCB2, VTCN1, TP53, MECOM, TYRO3, CXADR, HOXD3, SIK3, NTRK2, E2F5, RBM3, BMPR2, CIP2A, NEO1, CDK2, CTNNB1, MAPK8, RPS6KA3, ARMCX2, PRSS8, MYD88, PSMB5, FDCSP, PROC, STOML2, IKBKE, MCAM, VEGFA, SEMA3F, MVP, ZEB1, TRPM7, DOCK1, CD47, CLDN3, DROSHA, FOS, IFI27, KRT19, ELAVL1, ITIH2, NGF, SPINT1, MMP8, FOXQ1, RBBP8, TYMS, RAD52, CREB1, RSF1, SELENBP1, MLLT10, SIRT7, CBS, NCOA3, BAD, EGFR, CENPA, MTA1, PRKCE, HOXA9, IL23R, ABCB4, HSD3B1, ZFAND1, RAF1, HDAC3, GPC1, GSTO2, GAB2, LTBP1, EPHA5, PBOV1, HELQ, MT-CO2, CGB1, PDGFC, FGF4, HTRA3, CHEK1, HTATIP2, IGFBP5, CLIC4, SHBG, ACRBP, MSH2, GNA12, PRDX6

Column: 13073_2017_464_MOESM1_ESM.xlsx-Table_S3-Unnamed_6
Caption: sequenced cancers in The Cancer Genome Atlas (TCGA)) for seven melanoma samples (Additional file **1**)  Supplementary Tables S1–S12. (XLSX 427 kb)
Genes (240): IL15, SLC2A1, PBX1, NCAM1, TLX3, IGH, IGFBP2, SRC, CCAR1, FBXW7, NKX2-2, ELMO1, PTEN, ZAP70, CD27, BCL11B, CTNNB1, GSK3B, GFI1, NBN, STAT5A, TP53, RAG1, CSPG4, TAX1BP1, KMT2A, NKX2-5, PDE4B, PTPN11, ABCC4, AKT1, TRIB2, PTK2, BRAF, FHIT, ENO2, DNTT, TNFSF13, BCL2L14, ABL1, ITGB1, BCL2, TNFRSF1A, ASNS, KIT, EED, DNMT3A, TNFRSF13C, DLL4, HLA-DPA1, CA12, ZMIZ1, B3GAT1, IKZF2, BTK, MDM2, TLR9, ABCB1, DPP4, PTK7, CXCR3, CDKN2B, CCL2, IRF4, LMO1, NKX2-1, HSPA1A, KDM6A, LGALS3, KIR2DS2, KLRC1, JAK3, EGR1, IGF1, TRD, AGER, RUNX1, NOTCH1, BIRC5, STAT1, LIF, TERT, PICALM, ATF5, MMP2, LEPR, CDKN2A, OLIG2, CAPN1, IKZF1, KMT2D, SMAD3, CXCL8, LIG4, CD22, IL23R, WT1, MTOR, TNFSF13B, ABCC1, CD24, IDH2, IL10, JAK2, TLR6, CTLA4, HDAC2, HES1, THAP1, CASP8, DDX3X, SP1, GATA3, MME, MEF2C, PRF1, CEBPA, STIL, ATM, ROR1, KCNA3, CDKN1B, NOTCH3, NUP214, PDCD4, HLA-DRB1, ANPEP, MERTK, CD70, MYC, ITGA4, THBD, LCK, SMAD2, CEACAM6, TSPAN7, BMP4, MAPK1, TCF3, NR3C1, BTLA, CBL, BLK, IL7, RYR2, IGF1R, NRAS, CDKN1A, HLA-C, PTPRJ, FAS, PROM1, CD34, LMO2, CXCL12, FOXP3, TAL2, CXCR4, TNFAIP3, LILRB1, LAT2, TWIST2, HLA-DQB1, RB1, PRKCQ, HDAC1, IL2RA, JUN, JUNB, FOXP1, AICDA, MMP9, RELA, TP63, PHF6, CCND1, PARD3, FASLG, HLA-DPB1, ETV6, S100A9, CD81, HIF1A, BCL2L11, VEGFA, TRG, CSNK2A1, LYL1, MDK, STAT5B, FLT3, ABCG2, ARRB1, TGFB1, PCDH10, KRAS, BCR, PRAME, PLK1, ITGAM, HLA-G, CHEK1, MYB, CD44, XBP1, SHH, SIAH2, CXCL10, HFE, FLI1, NFKB1, MS4A1, EP300, CREB1, PTPRC, TLX1, IL3RA, MEIS1, PDGFRA, TAL1, PAX5, BMI1, IL1RN, TNF, MET, CDK6, JAK1, GADD45A, NOS3, CALCA, PAWR, TYK2, FLT4, HLA-B, TNFSF10, LEP, PRDM2, PARP1, LRP6, IL7R

Column: 13073_2017_464_MOESM1_ESM.xlsx-Table_S3-Unnamed_7
Caption: sequenced cancers in The Cancer Genome Atlas (TCGA)) for seven melanoma samples (Additional file **1**)  Supplementary Tables S1–S12. (XLSX 427 kb)
Genes (524): PSMD11, RHOA, WASF3, SHMT1, KAT6B, MYH7B, ARHGAP35, PQBP1, NCK1, MAT2A, RAC1, SOX17, ITSN1, MAGI2, MYD88, ELOF1, ASXL1, PSMA6, IREB2, PRMT9, WIPF1, CTNNB1, MLH1, PTPRU, THRAP3, PER1, BRWD1, SYNCRIP, KDR, STAG2, BLM, CNOT3, BPTF, AXIN1, DRG1, LIMA1, ACSL6, WNT5A, EEF1A1, RFC4, FAT1, CHD3, CSNK2A2, WT1, AXIN2, ADAM10, ZC3H11A, GPSM2, CDS1, NCOR1, CAST, CUX1, SRA1, FUBP1, KMT2A, STAG1, SMURF2, AQR, VHL, ATM, RBP1, CEP290, HRH2, FOXP1, PTPRF, PRRX1, MYCN, RBBP7, POMZP3, CUL1, PIP5K1A, FCRL4, CAPN7, BAP1, MYH11, PIK3R1, USP6, CLOCK, NCF2, MRTFA, DEPDC1B, LRPPRC, MAL, POTEF, NCOR2, MYB, OPA1, CDKN1B, CBFB, MACF1, CEBPA, ARID4B, SMAD2, IL6, PPP6C, ACAD8, MYH10, EPHA2, CHD6, CRNKL1, ERBB2, STIP1, ANK3, DFFB, GNG2, TAOK2, ARFGAP3, ARID1B, PIK3C2B, RAD23B, ERBB3, ALK, CLASP2, MST1, DIS3, CCND1, RBM5, KRAS, EIF2AK3, MGA, ATF1, ANTXR1, EZH1, COPS2, CARM1, GOLGA8B, ARID5B, ARFGEF1, RTN4, LPL, RHOT1, FOXA2, MAP3K4, FAT2, PAX5, TAF1, TXNIP, HRAS, FIP1L1, DHX15, G3BP2, ACO1, HDAC3, ARID1A, NDRG1, CTTN, NRAS, SRGAP2, MED12, EIF4G3, SEC31A, AKAP9, TRERF1, SYNGAP1, NOTCH1, PTEN, ZNF292, ACTG1, ARFGEF2, TP53, CNOT4, PC, DNMT3A, EZH2, NSD3, B2M, BMAL1, NSD1, PROC, CASP8, IRF2, TNPO1, MAP3K1, ARAP3, KLF6, CDK12, FANCI, NTRK2, PTCH1, FOXA1, PLCG1, TEP1, MUC20, TRIO, GNA11, CUL3, NTN4, GLYAT, EIF1AX, RBM10, KMT2C, HSPA8, TENT5C, UPF3B, RNMT, NCKAP1, NF2, CHEK2, ARFGAP1, RAD54L, FRG1, ING1, DICER1, MCM3, HCFC1, PTPN11, PBRM1, CLCC1, RPL22, RAD21, PIK3CA, FBXO11, HSP90AA1, EEF1B2, RASGRP1, PLXNB2, ACSL3, NF1, F8, DDX3X, STARD13, MT-CO3, XPO1, DDX5, BCOR, NUP98, KALRN, CDH1, SCG2, MLH3, CLSPN, SETDB1, CHD5, NKX3-1, GATA3, POM121, YBX1, MECOM, ACVR2A, MGMT, ARHGAP26, ITGA9, FUS, MAX, TOX4, CIC, TET2, ACTG2, FMR1, INPP4A, PRKAR1A, SPOP, EPC1, ABL2, PIK3R3, ELF4, NEDD4L, BRCA2, TP53BP1, ELF3, GOLGA5, AKT1, RPL5, TSC1, SCAI, PCBP1, FXR1, SUZ12, CYLD, RASA1, CAT, LAMA2, ELF1, KEAP1, DHX35, NUTM1, ZNF814, BCLAF1, ZFP36L2, BRF1, ZMYM2, PABPC3, TCF12, BNC2, AHR, TBL1XR1, CYTH4, VIM, CUL2, SH2B3, INPPL1, CRTC3, SMAD4, CCT5, ARHGEF2, RASA2, CIITA, LDHA, HDAC9, MEF2C, FBXW7, CNOT1, STK4, TRIP10, HLA-A, NSD2, BAZ2B, NR2F1, ARHGEF6, HLF, PPP2R5C, DHX9, HNRNPDL, APC, CSDE1, MAP3K11, PPP2R1A, RHEB, SRGAP1, ACOD1, HGF, IDH1, ACVR1B, SRGAP3, RUNX1, CSNK1G3, RPGR, ACACA, ADCY1, CAD, PHF6, PCDH18, ATR, YBX3, TNPO2, PPP2R5A, NR4A2, ERCC2, LRP6, ATRX, APAF1, MFNG, IDH2, ZNF638, KMT2D, MEN1, SOS2, ACTB, PIK3CB, NFE2L2, COL1A1, BRCC3, FBXO30, PTPRO, CTNND1, MED17, MAP4K1, POLR2B, HEBP1, GNAI1, CCAR1, SYK, MMP2, FZR1, HLA-B, KLF4, ARHGAP29, CHD8, KMT2B, PRPF8, ARID2, LNPEP, TAOK1, CLTC, ERBIN, EIF4A2, FGFR3, MYC, BRCA1, EPAS1, SMC1A, SERPINA2, TCF4, AFDN, PCSK6, MYH9, RB1, MAP2K4, PCSK5, MCM8, PMEPA1, AHNAK, XRN1, RPSA2, SFPQ, CHD9, ASPM, GDNF, MED24, CHD1L, CDKN1A, KDM5C, WNK1, FAS, HNF1A, AGO3, FGFR1, TJP1, CDC73, MTOR, MYH14, EFTUD2, IRS2, HSP90AB1, RNF2, AFF4, FLT3, FASN, HDAC7, PRKCZ, FGFR2, MT-CO1, IRF6, SF3B1, MED22, EPHA4, TJP2, ERC2, PSME3, SEC24D, PLCB1, BMPR2, G3BP1, IRF7, PLXNA1, KDM6A, SIN3A, CASP1, JMY, GNAS, TCF7L2, MED23, MGAM, ZNF750, ATF2, RGS3, U2AF1, CSN2, RNASE1, EP300, MAGI1, TFDP2, CTCF, SOX9, CHD4, ATIC, TFDP1, SMOX, SMARCA1, ADGRL2, AMER1, NUP93, MSR1, BCL11A, ROBO2, POLR1G, SMO, EPHB2, LCP1, NAP1L1, FKBP5, CDKN2A, FN1, CNTNAP1, SF3A3, FAF1, ZFHX3, CDK4, MAP2K1, MIP, DLG1, SPTAN1, FLG, GPS2, PABPC1, TBX3, BRAF, CSNK2A1, NFATC4, ZFP36L1, PSIP1, SMARCA4, BRF2, ASH1L, SMARCB1, NR2F2, PGR, NPM1, SOS1, EGFR, ATP6AP2, TOM1, NOTCH2, MET, MAP4K3, ARID4A, MMAB, SVEP1, CREBBP, SPRR3, PPM1D, SETD2, STK11, PTGS1, AHCTF1, NUP107, KIT, MLF2, EIF4G1, CSNK2A3, TGFBR2, EPHA1, MNDA, CDC27

Column: 13073_2017_464_MOESM1_ESM.xlsx-Table_S4-Unnamed_6
Caption: sequenced cancers in The Cancer Genome Atlas (TCGA)) for seven melanoma samples (Additional file **1**)  Supplementary Tables S1–S12. (XLSX 427 kb)
Genes (118): RASA2, FES, ABI1, ELMO1, TBL1XR1, ITGA4, HOXD13, ARID2, CBFA2T3, FLI1, COX6C, STAT5B, PTPRC, SPEN, EPHA3, ABTB3, BCL11B, KCNA3, MSN, SEPTIN6, WNK1, SUZ12, PMEPA1, CRNKL1, ZNF521, LCP1, VTI1A, BCOR, ASXL1, PPP2R5C, NCOA1, LIG3, RANBP3, TCF12, FIP1L1, TRIM33, FAT1, KCTD1, SMAD2, STAT3, MYC, CEP43, ERCC3, SCAI, CDK6, DNMT3A, CCAR1, MAF, MACF1, SEPTIN9, CXCR3, CCND3, ADAM10, MYH10, PIK3R1, IKZF1, CCDC6, NSD1, TCF7, MAX, FANCF, PBRM1, PPP2R5A, RUNX1, ZNF292, MAP3K7, TPM4, KAT6B, GAS7, CSNK2A1, CXCR4, AARS2, KIT, ARHGEF6, NCOR1, BCL7A, KIF3A, WRN, MYH9, PAN3, CAPN7, AFF3, RB1, GNAQ, ELF1, TAL1, ITK, ZNF91, RAP1GDS1, MLLT10, SETD2, CDAN1, PRKCQ, CASP8, RBMX, LCK, PLCL1, TSHR, RHOH, PCSK5, MYCN, ARID5B, BPTF, RASGRP1, TAF4, GATA3, KTN1, IL2, MYB, ADCY1, KRAS, NKX2-2, ETV6, PLCG1, CHD6, RAD21, DHX35, TOP1

Column: 13073_2017_464_MOESM1_ESM.xlsx-Table_S5-Unnamed_7
Caption: sequenced cancers in The Cancer Genome Atlas (TCGA)) for seven melanoma samples (Additional file **1**)  Supplementary Tables S1–S12. (XLSX 427 kb)
Genes (174): ADAM17, DMBT1, CASP2, RRM2, TJP1, PTPA, WASF3, PPP1CB, TNFRSF19, CDKN2B, PHLPP1, EPHB2, FANCE, EPHA6, HMGXB4, E2F3, AHCTF1, MSH6, BCOR, GLO1, PTK2, KITLG, NID1, SRF, NF1, HCN1, MAGEA4, MSR1, IGF2BP1, CEBPZ, GHR, PRKCA, HDAC1, PCBP1, PPP2R5C, ATR, GMPS, SFPQ, EIF4E, MMP16, XPO1, NRP2, ALCAM, WRN, NOX4, VCAN, PALB2, TLR4, BCL11A, SKP2, BUB1B, CCND3, LEP, FOXL2, KNL1, EXT1, CREBBP, LDHA, GAS7, CDK6, TAOK1, STAG1, POLH, TRIM27, PEG10, CCNE1, REL, MACROH2A1, BRCA2, TFAP2C, DST, HMGB1, HMGA1, MAPK14, BCL9, LRPPRC, PDK3, TERT, COMT, MDC1, HAVCR2, ITGA4, NCK2, GTF2H1, CDH13, NCOR2, TRIO, ADAMTS18, MARK2, HOXD13, MRTFB, FAF1, CSPG4, B3GAT1, SPRY2, ROR1, IRAK1, DEPDC1B, MED17, COPS2, PTGS1, PPARG, FANCA, GLI2, KDM5A, ACVR2A, H1-2, SERPINA3, GOT2, ASXL1, FOXD3, BAK1, DDX10, OLIG2, BIN1, WLS, CCN4, STIM1, SDHAF2, TRERF1, DOCK2, TTL, PFKFB3, NFIB, HIP1, PMS1, DLC1, MAPK8IP1, SATB1, ATF6, EIF2AK3, MAML2, MDGA2, TRIB2, ARID2, SOX4, HK2, FANCL, DAXX, HGF, MSI2, LIFR, FH, TYMS, CUX1, INHBA, PBK, NR2F2, PTP4A3, PDPK1, DHX9, CSF3R, DNMT3A, PNN, SETBP1, ATP1A1, NTRK3, ZFHX3, HLA-DRB1, KIDINS220, AKT3, PIP5K1A, PLEC, TBL1XR1, PPM1E, CARS1, ING1, FANCD2, RAD21, GCLC, FOXA1, ABCC1, NDUFS6, ETV1

Column: 13073_2017_464_MOESM1_ESM.xlsx-Table_S5-Unnamed_13
Caption: sequenced cancers in The Cancer Genome Atlas (TCGA)) for seven melanoma samples (Additional file **1**)  Supplementary Tables S1–S12. (XLSX 427 kb)
Genes (21): BRCA1, RB1, FLI1, E2F3, TFDP1, RARA, E2F1, IRF4, TFDP2, ETV4, RXRA, ZEB1, EP300, RARB, TFAP2C, RAB7A, ELF1, ERG, ETS1, NR3C1, ELK4

Column: 13073_2017_464_MOESM1_ESM.xlsx-Table_S8-Unnamed_7
Caption: sequenced cancers in The Cancer Genome Atlas (TCGA)) for seven melanoma samples (Additional file **1**)  Supplementary Tables S1–S12. (XLSX 427 kb)
Genes (289): CHD6, MYH3, FOXA1, SLC7A1, TOM1L1, PHLPP2, PPP1CB, DRD1, TRPM2, PLXNA1, PRDX6, SLC45A2, FOXC1, PMEPA1, TJP1, FRG1, NEDD4L, MYO1B, MGMT, RPTOR, LRRK2, TFPT, NID2, SS18, CLDN10, TNFSF9, EPHA3, BAG3, PROX1, KIFC3, ADRB2, SPRY2, TGFA, MICB, RUNX1, TBX3, PRKAR1A, FOXA2, NRP2, CDH22, KIF5B, STK35, POT1, ADRA1D, ITGB6, ANGPT1, RAB27A, LRP5, TBC1D4, PTPN3, HSPA8, ANXA3, NIPA2, ABCE1, ARHGEF26, KDR, SLC35C1, KLF6, GMDS, ZBED8L, SHH, USP22, CRHR2, CCNA1, STAT3, NGF, SEPTIN9, PSMB7, HIP1, GOLM1, CNOT3, CHD1L, ADCY1, CTNNB1, TUSC3, TJP2, SLIT2, TAF4, MRPL36, ITCH, RAD21, NUP93, SIK3, PRLR, CBLB, SPRY4, SDC1, INPP4B, KCNMA1, FOSL1, BMP2, CUX1, FAT1, SCGB1D2, COL21A1, TSPAN14, UCHL1, CHTF8, NR4A2, MTRR, MITF, TSEN2, CHRM3, TGM2, RARB, WARS1, SERPINA1, SLC12A2, ANXA2, WWP1, ARRB1, AARS2, DNM2, PLXNC1, SPAG9, IGF2, PIK3CB, DLK1, NCK2, CLDN11, CRNKL1, OTOR, SNX16, MAPK9, HPSE, MUC16, NTN4, SIN3B, TM4SF1, INHBB, LSM1, SALL3, SMURF2, EGLN1, CTCFL, KITLG, CHSY3, SGK1, PSCA, PAX3, KRAS, SMOX, ZFHX3, ANXA5, RNF2, IGF1, ABCB5, SRC, WNT7B, TXN, KRT8, ACTN1, SBDS, CAST, RAD23B, CLDN12, RB1CC1, GPX3, YWHAZ, DMAC2, ZNFX1, TIMP4, RAD51B, BAIAP2L1, ELAC2, CHD1, WT1, UAP1, CLU, MAL, ADAR, SRD5A1, HSP90AA1, BCHE, SOX9, TRIO, CHUK, LPAR1, ITGA1, CUL1, CUL2, MECOM, ERBIN, MAP4K3, PSMD11, GNPNAT1, FOXO3, CTBP2, TBX2, BCR, FGFR2, DUSP1, AMFR, GOT2, CDS1, ST14, LPCAT1, GATA6, CXCL1, SP3, PELP1, FOXL2, FADD, TNPO1, MYL9, GAS1, ROR2, PDCD4, ACO1, MYH11, CFLAR, PLEC, KLF4, DKK1, ITGB1, BIRC7, PPM1D, MAP3K7, HTATIP2, OCA2, GRIP1, POLM, NFIB, BCL2A1, TLR4, GOLPH3, EPCAM, NKX3-1, RPS27A, PTPA, TGFBR2, PBX1, GNAI1, PPARGC1A, TM4SF4, KCNRG, BRINP3, BLCAP, DHX35, MT2A, PIK3R1, CYP24A1, HOXA1, MLLT3, GPR39, LNPEP, CALCA, EGFR, PSEN1, ANTXR1, NSD3, TECTA, BCL9, GNAS, NAMPT, COX6C, ARFGEF2, ATOH1, TRIB2, RAC3, ACTC1, ARFGEF1, SCAI, TNFRSF19, FZR1, DCT, E2F3, PRKAR1B, HAS2, TBL1XR1, GDNF, ARID5B, CABLES1, NEFH, ADM, WDR5, CXADR, LMNA, FLAD1, PPARG, RALBP1, MGLL, NOVA1, LPP, CTTN, IL6, CXCR1, EPHA7, STK25

Column: 13073_2017_464_MOESM1_ESM.xlsx-Table_S8-Unnamed_13
Caption: sequenced cancers in The Cancer Genome Atlas (TCGA)) for seven melanoma samples (Additional file **1**)  Supplementary Tables S1–S12. (XLSX 427 kb)
Genes (27): HOXA1, RUNX3, KLF5, KLF4, RXRA, RELA, SP1, HHAT, FOSL1, BAX, HNF1A, OLIG2, SNAI2, ETV4, SOX10, ETS1, YY1, CEBPB, FOS, ZEB1, CLOCK, HOXB13, EGR1, PITX1, ETS2, ATF3, NR4A1

Column: 13073_2017_464_MOESM1_ESM.xlsx-Table_S12-Unnamed_7
Caption: sequenced cancers in The Cancer Genome Atlas (TCGA)) for seven melanoma samples (Additional file **1**)  Supplementary Tables S1–S12. (XLSX 427 kb)
Genes (40): ETS2, CLIC6, GNAI1, MERTK, HAS2, TRIB2, PLEC, NEBL, CRHR1, PTTG1IP, PLXNA1, ETV1, IL6, CBS, CCNL1, BAIAP2L1, DDX10, CAMTA1, ID1, AHNAK2, JAG1, KITLG, VASP, RELA, HMGA2, PRKCD, TM4SF4, PHLDA1, TBL1XR1, MGAT5, ARID5B, TRIO, ECM1, ACSL3, LGALS3, TCF7L2, MUC16, ADAR, ETV6, TRPM1

Column: 13073_2017_464_MOESM1_ESM.xlsx-Table_S12-Unnamed_13
Caption: sequenced cancers in The Cancer Genome Atlas (TCGA)) for seven melanoma samples (Additional file **1**)  Supplementary Tables S1–S12. (XLSX 427 kb)
Genes (18): FOS, SOX10, KLF5, BAX, RUNX3, YY1, FOSL1, ETV4, EGR1, HHAT, ETS2, ETS1, ZEB1, KLF4, ATF3, NR4A1, SP1, RXRA
